Source: Rummagene, which extracts columns of genes from supplementary tables. Genes are given as human symbols even where the study used another organism, and not in the table's order.

Genes (22): MMP1, MMP10, MMP11, MMP12, MMP13, MMP14, MMP15, MMP16, MMP17, MMP19, MMP2, MMP20, MMP21, MMP24, MMP25, MMP26, MMP27, MMP28, MMP3, MMP7, MMP8, MMP9
Column: v1.xml-Table_1-MMP

Paper: PMC2794138
